Paper: PMC11508566
Source: Rummagene, which extracts columns of genes from supplementary tables. Genes are given as human symbols even where the study used another organism, and not in the table's order.

Column: ijms-25-11105.nxml-Table_1-Gene
Genes (21): HEY2 HES5 FABP4 THY1 WNT2 RUNX2 NOTCH1 GAPDH DCN LPL HES1 MFAP4 WNT10B ADIPOQ HEY1 ALPL NOTCH2 PLIN1 NOTCH3 COL1A1 DLL4
